Paper: PMC6920211
Gene lists read by software from the paper's tables and supplementary files (Rummagene). Names were converted to human gene symbols, whatever the organism studied; row order is not kept.

Column: fonc-09-01397.nxml--Unnamed_0
Caption: the latter was found gained only in the 12.5% of the hMMs analyzed (6) (**Table 4A**)  Comparison of the target genes found gained (A) or lost (B) in this and other studies, which are indicated through the bibliographic number: Wong et al. (8), Poorman et al. (24), Giannuzzi et al. (27), Hendricks et al. (28), Hayward et al. (6), Curtin et al. (5), Lyu et al. (7), and Furney et al. (4)(A) GAINED GENESMYCKITPDGFRAB2M*BRAFMDM2CDK4CCND1*TRPM7WIF1SLC27A2GABPB1USP8SPPL2ACYP19A1NOTCH1SMOTERT(B) LOST GENESBUB1BKNSTRNCYSLTR2SPRED1CDKN2APTENTP53RB1LCP1FAM98BPTPRJARID1B
Genes (30): SPPL2A, CDKN2A, TP53, BRAF, SMO, KIT, LCP1, TERT, PDGFRA, KNSTRN, ARID1B, CYSLTR2, WIF1, TRPM7, USP8, MDM2, B2M, PTPRJ, CYP19A1, NOTCH1, RB1, MYC, GABPB1, SPRED1, PTEN, CDK4, SLC27A2, TSLIG3B, BUB1B, CCND1
